Paper: PMC6262527
Gene lists read by software from the paper's tables and supplementary files (Rummagene). Names were converted to human gene symbols, whatever the organism studied; row order is not kept.

Column: cells-07-00188.nxml--NCL_Protein
Caption: residues located within the predicted CaMBDs for CLN1, CLN2, CLN3, CLN5, CLN6, and CLN8 (**Table 3**)  List of patient mutations present within the putative calmodulin-binding domains (CaMBDs) of proteins linked to neuronal ceroid lipofuscinosis (NCL)CLN1CLN2CLN3CLN4CLN5CLN6CLN7CLN8CLN10CLN11CLN12CLN13CLN14
Genes (13): PPT1, GRN, CTSF, DNAJC5, CLN5, CLN3, CLN8, CTSD, TPP1, CLN6, KCTD7, ATP13A2, MFSD8
